Source: Rummagene, which extracts columns of genes from supplementary tables. Genes are given as human symbols even where the study used another organism, and not in the table's order.

Genes (14): PPP1R8 WDFY4 PTGS2 ERBB2 HOXB7 JAGN1 TAS2R43 FAM194C PDPK1 MTMR2 ASAH1 ERO1B ECH1 NPM2
Column: DM2016-4250480.nxml--Protein_name
Caption: promising performance in discriminating AD patients from healthy individual as measured by LOOCV accuracy. **Table 1**  Top 20 proteins with the largest LOOCV accuracyECH1HOXB7ASAH1IGKV1-5C10orf64TAS2R43ERBB2MTMR2C3orf20MGC40579PPP1R8LOC339065ERO1LBNPM2PDPK1JAGN1PTGS2

Paper: PMC4932164
